Paper: PMC5363581
Gene lists read by software from the paper's tables and supplementary files (Rummagene). Names were converted to human gene symbols, whatever the organism studied; row order is not kept.

Column: oncotarget-07-77205.nxml--Unnamed_0
Caption: presence of IFNs in the tumor microenvironment has been widely documented [for a review, **1**]  IFN/STAT1 fingerprint induced in breast cancer PDXs after chemotherapy treatmentGene nameBST2IFI44IFITM1STAT1MX1IFIT1DDX60OAS1OAS2PARP12PARP9SAMD9LSTAT2UBE2L3IFI44LIFI6IFIT3IRF9LAMP3ZNFX1CLDN1
Genes (21): DDX60, STAT2, SAMD9L, IFITM1, BST2, PARP9, MX1, ZNFX1, IFI44L, STAT1, UBE2L3, LAMP3, OAS2, OAS1, CLDN1, IFI6, IFIT3, IFIT1, PARP12, IFI44, IRF9
